Paper: PMC5527285
Source: Rummagene, which extracts columns of genes from supplementary tables. Genes are given as human symbols even where the study used another organism, and not in the table's order.

Column: ncomms16013-s14.xlsx-PPase_siRNA_screen_results-Unnamed_1
Caption: Supplementary Data 1
Genes (243): ACP1 ACP2 ACP3 ACP4 ACP5 ACP6 ACYP1 ACYP2 AKAP11 ALPG ALPI ALPL ALPP ANP32A ANP32E BPNT1 CDC14A CDC14B CDC25A CDC25B CDC25C CDKN3 CILP CTDP1 CTDSP1 CTDSP2 CTDSPL CTDSPL2 DNAJC6 DUSP1 DUSP10 DUSP11 DUSP12 DUSP14 DUSP15 DUSP16 DUSP18 DUSP19 DUSP2 DUSP21 DUSP22 DUSP23 DUSP29 DUSP3 DUSP4 DUSP5 DUSP6 DUSP7 DUSP8 DUT ENPP1 ENPP2 ENPP3 ENPP4 ENPP5 ENPP6 ENPP7 EPM2A FBP1 FBP2 FHIT FRMPD2 G6PC1 HACD1 HACD2 IGBP1 ILKAP IMPA1 IMPA2 INPP1 INPP4A INPP4B INPP5A INPP5B INPP5D INPP5E INPP5F INPP5J INPPL1 MINPP1 MTM1 MTMR1 MTMR2 MTMR3 MTMR4 MTMR7 OCRL PDP1 PDP2 PFKFB1 PFKFB2 PFKFB3 PFKFB4 PHACTR2 PHACTR3 PHACTR4 PHPT1 PLPP1 PLPP2 PLPP3 PLPPR4 PON1 PON2 PPEF1 PPEF2 PPFIA1 PPFIA2 PPFIA3 PPFIA4 PPM1A PPM1B PPM1D PPM1E PPM1F PPM1G PPM1H PPM1J PPM1L PPME1 PPP1CA PPP1CB PPP1CC PPP1R10 PPP1R11 PPP1R12A PPP1R12B PPP1R12C PPP1R13B PPP1R14A PPP1R14B PPP1R14C PPP1R14D PPP1R15A PPP1R15B PPP1R16A PPP1R16B PPP1R1A PPP1R1B PPP1R2 PPP1R2C PPP1R3A PPP1R3B PPP1R3C PPP1R3D PPP1R3E PPP1R3F PPP1R7 PPP1R8 PPP1R9A PPP1R9B PPP2CA PPP2CB PPP2R1A PPP2R1B PPP2R2A PPP2R2B PPP2R2C PPP2R2D PPP2R3A PPP2R3B PPP2R5A PPP2R5B PPP2R5C PPP2R5D PPP2R5E PPP3CA PPP3CB PPP3CC PPP3R1 PPP3R2 PPP4C PPP4R1 PPP4R2 PPP5C PPP6C PPTC7 PSPH PSTPIP1 PSTPIP2 PTEN PTP4A1 PTP4A2 PTP4A3 PTPA PTPDC1 PTPN1 PTPN11 PTPN12 PTPN13 PTPN14 PTPN18 PTPN2 PTPN21 PTPN22 PTPN23 PTPN3 PTPN4 PTPN5 PTPN6 PTPN7 PTPN9 PTPRA PTPRB PTPRC PTPRCAP PTPRD PTPRE PTPRF PTPRG PTPRH PTPRJ PTPRK PTPRM PTPRN PTPRN2 PTPRO PTPRQ PTPRR PTPRS PTPRT PTPRU PTPRZ1 RNGTT RWDD2A SAG SBF1 SET SGPP1 SIRPA SIRPB2 SIRPD SSH3 STYX STYXL1 SYNJ1 SYNJ2 TAB1 TNS2 TNS3 TPTE TPTE2 TRIO ZEB2
